Paper: PMC3607832
Source: Rummagene, which extracts columns of genes from supplementary tables. Genes are given as human symbols even where the study used another organism, and not in the table's order.

Column: srep01543-s1.xls-Table_S1-Imbalanced_network_biomarkers_for_traditional_Chinese_medicine_Syndrome_in_gastritis_patients
Caption: Supplementary InformationDataset 1, 2 and 3
Genes (192): ADM, AR, AVP, BRD2, C6, CALCA, CALCB, CALCRL, CAPG, CCK, CCL2, CCL4, CD14, CD4, CD40, CD44, CD46, CD55, CD86, CD8A, CD8B, CFD, CFI, CFP, CGA, CORT, CRCP, CRH, CRHR1, CRHR2, CRIPTO, CSF1, CSF1R, CSF2, CSF2RA, CSF2RB, CXCL8, CXCR1, CXCR2, DBT, DIO1, DIO2, DMPK, DYNC1H1, ENG, EPHA3, EREG, ESR1, ESR2, F2, FLT1, FLT4, FSHB, FSHR, GABBR1, GABBR2, GABRA1, GABRA2, GABRA3, GABRA4, GABRA5, GABRA6, GABRB1, GABRB2, GABRB3, GABRD, GABRE, GABRG1, GABRG2, GABRG3, GABRP, GABRQ, GABRR1, GABRR2, GABRR3, GC, GDNF, GH1, GHR, GNRH1, GNRH2, GNRHR, GPX1, GYPB, HSP90AA1, HSPA1A, HSPA1B, HSPA5, HSPA8, HSPB1, HSPD1, HTR1A, HTR1B, HTR1D, HTR2A, HTR2B, HTR2C, HTR3A, HTR3B, HTR3D, HTR4, HTR5A, HTR6, HTR7, ICAM1, ICAM2, ICAM3, ICAM4, ICAM5, IFNAR1, IFNG, IFNGR1, IFNGR2, IL10, IL10RA, IL10RB, IL1A, IL1B, IL1R1, IL2, IL2RA, IL2RB, IL2RG, IL6, IL6R, INS, JAK2, KDR, LEP, LEPR, LHB, LHCGR, LTA, MAPK1, MAPK10, MAPK14, MAPK3, MAPK8, MAPK9, MC2R, MCAT, NFKB1, NFKB2, NOS1, NOS2, NOS3, NOVA2, NPY, NPY1R, NPY2R, NR3C1, NR3C2, NRP1, OXT, POMC, PRG2, PRL, PRLR, RELA, RELB, RET, S100A12, SCG2, SIGLEC1, SLC6A2, SSTR1, SSTR2, SSTR3, SSTR4, SSTR5, TFF2, TGFB1, TGFB2, TGFB3, TGFBR1, TGFBR2, TGFBR3, THRA, THRB, TLR2, TNF, TPM2, TRH, TRHR, TSHB, TSHR, VEGFA, VEGFB, VEGFC, VEGFD, VIP, VIPR1

Column: srep01543-s1.xls-Table_S2-Unnamed_1
Caption: Supplementary InformationDataset 1, 2 and 3
Genes (1247): AAR2, ABCE1, ABCF3, ABI1, ABLIM1, ACADM, ACIN1, ACOX1, ACSS2, ACTN4, ACTR3B, ADAM10, ADAM15, ADAM33, ADCY6, ADCY7, ADCY8, ADD1, ADD3, ADIPOR1, ADM, ADORA2A, ADPRS, ADRA2C, AFG3L2, AGFG1, AGL, AGPS, AGT, AHR, AHRR, AIF1, AKAP5, AKAP8L, AKIP1, AKT3, AKTIP, ALDOC, ALG10B, ALG9, ALPL, AMBRA1, ANAPC10, ANAPC2, ANKZF1, ANTKMT, AP1M2, AP1S2, APLP2, APOC1, AR, ARAF, ARF1, ARFGEF1, ARFIP1, ARFIP2, ARHGAP32, ARHGAP9, ARID2, ARID4B, ARL1, ARL6IP1, ARL6IP4, ARPC1A, ASAP2, ASF1A, ASH1L, ATF1, ATG7, ATM, ATOX1, ATP2A2, ATP2B1, ATP5IF1, ATP5MG, ATP6V1H, ATP7A, ATPAF1, ATRAID, ATXN2L, AVEN, AVP, B2M, BABAM2, BAHCC1, BATF, BATF2, BAZ2B, BBLN, BCAS2, BCAT1, BCKDK, BCL2, BCL9L, BCS1L, BET1, BEX2, BICD1, BIRC6, BLOC1S2, BLOC1S4, BMP4, BMPR2, BNIP2, BORA, BPGM, BPTF, BPY2, BRD2, BRMS1, BRMS1L, BSPRY, C11orf68, C1D, C1orf116, C1orf174, C1orf35, C21orf91, C3AR1, C4orf17, C6, C7, C8orf33, C9orf78, CABLES1, CACNA1D, CACYBP, CALCA, CALCB, CALCRL, CAMKK2, CAND1, CAPG, CAPNS1, CAPZB, CARM1, CBFB, CBX1, CC2D1A, CCDC112, CCDC22, CCDC47, CCK, CCL18, CCL2, CCL23, CCL3, CCL4, CCN4, CCNH, CCNL2, CCR1, CCT6A, CCT7, CD14, CD151, CD163, CD2AP, CD2BP2, CD3E, CD4, CD40, CD44, CD46, CD55, CD59, CD86, CD8A, CD8B, CDAN1, CDC23, CDC26, CDC42BPA, CDC42EP1, CDC42EP5, CDC42SE1, CDK12, CDK2AP1, CENPF, CEP170, CEP250, CEP63, CERT1, CETN2, CETN3, CFD, CFDP1, CFI, CFL2, CFP, CGA, CHST4, CIAO1, CIAO2A, CIB1, CIZ1, CKAP4, CKAP5, CLASRP, CLINT1, CLIP1, CLK2, CLTA, CMIP, CNOT4, CNOT6, CNOT9, CNTNAP3, COASY, COL8A2, COMMD1, COMMD10, COMMD3, COMMD7, COMMD8, COP1, COPS2, COPS5, CORT, CP, CPSF2, CPSF3, CRCP, CREG1, CREM, CRH, CRHR1, CRHR2, CRIPT, CRIPTO, CRNKL1, CSF1, CSF1R, CSF2, CSF2RA, CSF2RB, CSNK1E, CSNK1G2, CSNK2B, CST7, CSTF1, CSTF2T, CTBP2, CTCF, CTDSPL, CTNNBIP1, CTNNBL1, CTNND1, CUTC, CUX1, CWC25, CXCL10, CXCL8, CXCL9, CXCR2, CXXC1, CYC1, CYLD, DAG1, DAP3, DBT, DCAF10, DCAF11, DCK, DCLRE1A, DCP1A, DCP1B, DDX18, DDX20, DENND4A, DES, DHCR24, DIAPH2, DIMT1, DIO1, DIO2, DLGAP2, DMPK, DNAJA1, DNAJB9, DNMBP, DNPEP, DOCK7, DPF2, DPH1, DPH3, DPM1, DRC9, DSC2, DSP, DUSP10, DUSP11, DUSP12, DUSP14, DUSP22, DXO, DYNC1H1, DYRK2, EAPP, EBNA1BP2, EDEM2, EEF1B2, EEF1D, EFEMP1, EID2, EID2B, EID3, EIF1, EIF2AK3, EIF2B1, EIF2B2, EIF2B3, EIF2B4, EIF2S3, EIF3H, EIF3K, ELOB, ELOC, ELOF1, EMD, EMG1, ENG, ENY2, EOLA1, EPHA3, EPS8L1, ERC2, EREG, ESR1, ESR2, ETV3, EVL, EXOSC5, EXOSC8, EYA3, EZH1, F11R, F2, FAM124A, FANCA, FANCC, FASTK, FASTKD5, FBXO30, FBXW5, FCER1A, FERMT1, FGF13, FGF8, FGFR1, FGR, FHIT, FLAD1, FLT1, FLT4, FOXA2, FOXA3, FOXJ3, FSHB, FSHR, FURIN, FXN, FXYD3, FYTTD1, FZD6, FZD8, GABARAPL1, GABBR1, GABBR2, GABRA1, GABRA2, GABRA3, GABRA4, GABRA5, GABRA6, GABRB1, GABRB2, GABRB3, GABRD, GABRE, GABRG1, GABRG2, GABRG3, GABRP, GABRQ, GABRR1, GABRR2, GABRR3, GAD2, GAL3ST4, GALNT10, GALNT12, GALNT6, GALT, GANAB, GAPVD1, GAR1, GAS7, GC, GCFC2, GCH1, GCHFR, GDNF, GEMIN4, GGCX, GH1, GHR, GIGYF1, GIGYF2, GIN1, GIPC2, GLRX, GMEB1, GMFG, GNA11, GNAQ, GNB2, GNE, GNRH1, GNRH2, GNRHR, GOLGA2, GOLGA4, GOLGA7, GOLGB1, GOSR2, GPAA1, GPANK1, GPNMB, GPSM3, GPX1, GRB7, GRIN2B, GRK6, GSPT2, GSTM4, GTF2B, GTF2F2, GTF2H5, GTF3C5, GTPBP4, GUCA1A, GUCY2F, GYPB, H1-0, HAT1, HAUS1, HAUS2, HAUS7, HDAC3, HDDC3, HDHD2, HDHD3, HELZ, HERC1, HEXIM2, HGS, HID1, HIPK2, HK1, HMG20A, HMG20B, HMGN1, HMGN3, HMOX1, HNRNPA3, HNRNPL, HNRNPU, HOXB3, HSD17B14, HSF1, HSF4, HSP90AA1, HSPA14, HSPA1A, HSPA1B, HSPA5, HSPA8, HSPB1, HSPBAP1, HSPD1, HSPE1, HTR1A, HTR1B, HTR1D, HTR2A, HTR2B, HTR2C, HTR3A, HTR3B, HTR3D, HTR4, HTR5A, HTR6, HTR7, HYAL2, ICAM1, ICAM2, ICAM3, ICAM4, ICAM5, ICMT, IFIT5, IFNAR1, IFNG, IFNGR1, IFNGR2, IFT20, IGF2R, IHH, IL10, IL10RA, IL10RB, IL15RA, IL1A, IL1B, IL1R1, IL1RAP, IL2, IL2RA, IL2RB, IL2RG, IL6, IL6R, INPP5E, INS, INSIG1, INSIG2, INSR, INTS11, IP6K2, IPO5, IQGAP1, ISYNA1, ITGA3, ITGAV, ITGB1BP2, ITIH2, ITPKA, ITPR2, ITPR3, ITPRIP, ITSN1, IWS1, JAG2, JAK2, JUP, KAT2A, KAT6A, KATNAL1, KBTBD4, KCNA1, KCNA2, KCNJ10, KCNJ8, KCNK1, KCNMA1, KCTD5, KDELR1, KDR, KIAA0930, KIF15, KIF1B, KIF3A, KIFAP3, KIFC2, KIR2DL4, KLF10, KLHL2, KLRB1, KLRD1, KNL1, KPTN, LAD1, LAMA5, LAMB3, LAMTOR1, LAMTOR5, LAT, LBP, LCMT1, LCOR, LDB1, LDHD, LEP, LEPR, LGTN, LHB, LHCGR, LHX2, LHX3, LIMK1, LIN7B, LIN7C, LMO4, LNPEP, LNPK, LPAR2, LRP5, LRPPRC, LRSAM1, LSM1, LSM10, LSM12, LSM5, LSM6, LST1, LTA, LTBP1, LY96, LYPLA2, MACF1, MADD, MAGEH1, MAGOH, MAN2C1, MAP3K12, MAPK1, MAPK10, MAPK14, MAPK1IP1L, MAPK3, MAPK8, MAPK9, MC1R, MC2R, MCTS1, MCUB, MEAF6, MECR, MED13, MED19, MED28, MED30, MED4, MED7, MEGF10, METTL17, METTL18, MFAP1, MGAM, MGLL, MGMT, MIEF1, MIF4GD, MIS12, MITD1, MKNK1, MLF1, MLH3, MLLT6, MLX, MNAT1, MNDA, MOB4, MORN2, MPC2, MRC1, MRPL4, MRPL9, MRPS22, MSH2, MTCP1, MTMR4, MTRES1, MTUS1, MUTYH, MYCBP2, MYCL, MYCN, MYG1, MYH14, MYL9, MYO10, MYO1C, MYO1F, MYO5A, MYO9B, MYRIP, NAE1, NAGA, NAGPA, NAP1L1, NAP1L5, NASP, NAT9, NAXE, NBL1, NBR1, NCOA4, NCOR1, NDN, NDUFA1, NDUFA6, NDUFAF3, NDUFB3, NDUFS6, NDUFS7, NEIL2, NELFE, NFIB, NFIC, NFKB1, NFKB2, NFKBIB, NFU1, NFYB, NHERF4, NID1, NIPBL, NIPSNAP1, NIT1, NKIRAS1, NKIRAS2, NME3, NOAZFP, NOL11, NOS1, NOS2, NOS3, NOVA2, NPDC1, NPFFR1, NPM3, NPY, NPY1R, NPY2R, NR3C1, NR3C2, NRP1, NTN1, NTS, NUBP1, NUP107, NUP133, NUP42, NUTF2, NXT1, NYNRIN, OAT, ORC3, ORC5, OTUB1, OXT, P2RX1, PABPC4, PABPN1, PACS2, PAK2, PAK4, PALS1, PANK4, PAPOLA, PARK7, PARP4, PBDC1, PCBP4, PCGF2, PCGF6, PCIF1, PCSK1, PDCD10, PDCD2, PDCD5, PDE4DIP, PDIA3, PDZD4, PEDS1-UBE2V1, PER1, PEX12, PEX13, PEX3, PFDN1, PFDN2, PGLS, PHAX, PHB2, PHF21A, PICK1, PIGK, PIK3R5, PILRB, PJA1, PJA2, PKP4, PLEKHJ1, PLPP3, PLRG1, PLS3, PLXNB2, PNKP, PODXL2, POLB, POLE4, POLM, POLR1C, POLR1D, POLR2C, POLR2G, POLR2K, POLR2L, POLR3D, POMC, POMP, POP4, POP5, POP7, POT1, PPARG, PPIL1, PPIL2, PPIL3, PPM1B, PPM1D, PPM1J, PPP1CA, PPP1R12C, PPP1R2, PPP1R8, PPP2R1A, PPP2R5B, PPP2R5C, PPP2R5E, PPP3CA, PPP3CB, PPP4R2, PPP6R3, PRAF2, PREPL, PRG2, PRKAB2, PRKAG1, PRKCD, PRKCE, PRKDC, PRL, PRLR, PRMT1, PRNP, PRPH, PRPS1, PRPS2, PRR14, PRRC2B, PRRG2, PRRT2, PRRX2, PRSS8, PSMA1, PSMA2, PSMA4, PSMB1, PSMB2, PSMB9, PSMD12, PSMG2, PSTPIP2, PTEN, PTGER2, PTH2, PTPN7, PTPRCAP, PTPRF, PTS, PUM2, PURA, PYCARD, PYCR2, QRICH1, RAB11FIP5, RAB14, RAB22A, RAB37, RAB4B, RAB5B, RAB5C, RAB9A, RABGEF1, RABGGTA, RABIF, RACK1, RAD1, RAD23A, RAD51C, RAI14, RAN, RANBP2, RANGRF, RAPH1, RARS1, RASA3, RASA4, RASGRP1, RASSF7, RB1CC1, RBCK1, RBP1, RCHY1, RELA, RELB, RER1, RET, REX1BD, RFC5, RFLNA, RGL2, RGS13, RGS19, RGS3, RHOG, RILP, RIN1, RING1, RIOK1, RIPK2, RLF, RMND5B, RNF111, RNF128, RNF2, RNF31, RNF41, RO60, RORA, RORC, RP9, RPGRIP1, RPIA, RPL10, RPL17, RPL37A, RPL41, RPP38, RPP40, RPRD2, RPS15A, RPS25, RPS6KC1, RRAGD, RRM2B, RRN3, RRS1, RSBN1, RSL24D1, RTRAF, RUSC2, RWDD1, RXRA, S100A12, S100A2, SAA4, SAMM50, SAMSN1, SAP18, SARNP, SARS2, SCG2, SCMH1, SCYL1, SEC11A, SEC16A, SELENOT, SENP8, SEPHS1, SERPINA5, SERPINI1, SF3A3, SF3B3, SGSM3, SGTB, SH2B1, SH2D2A, SH2D3C, SH3BGR, SH3RF1, SHARPIN, SHC2, SHCBP1, SHE, SHROOM3, SIGIRR, SIGLEC1, SIPA1, SIRT1, SIRT2, SKI, SLC12A6, SLC16A1, SLC25A17, SLC26A6, SLC4A4, SLC6A2, SLC9A2, SLC9A6, SMAD2, SMAD4, SMAD6, SMARCA5, SMARCB1, SMC2, SMNDC1, SMYD3, SNAPC5, SNAPIN, SNRPA1, SNRPD1, SNRPF, SNRPG, SNTA1, SNUPN, SNX27, SNX9, SOCS5, SOCS7, SORD, SORL1, SOX9, SPAG7, SPART, SPEN, SPINT1, SPRED1, SPSB1, SREK1, SRFBP1, SRI, SRP19, SRP9, SRSF3, SRSF7, SSRP1, SSTR1, SSTR2, SSTR3, SSTR4, SSTR5, ST6GALNAC6, ST8SIA4, STAC3, STAG1, STAG2, STATH, STK25, STK38L, STRADB, STUB1, STX18, SUB1, SUCLA2, SUGT1, SUPV3L1, SURF2, SUV39H1, SWAP70, SYN3, SYPL1, SYTL1, TACR2, TAF1, TAF12, TAF1C, TAF1L, TAF7, TAF9, TARBP2, TAX1BP1, TBPL1, TCEAL1, TCFL5, TELO2, TEP1, TERF2, TERF2IP, TFF2, TFPT, TGFB1, TGFB2, TGFB3, TGFBR1, TGFBR2, TGFBR3, THAP1, THAP10, THAP4, THAP7, THBD, THBS1, THOC7, THRA, THRB, TIMM13, TIMM44, TIMM8A, TIMP4, TINF2, TIPIN, TJP1, TLE2, TLE5, TLN2, TLR1, TLR2, TLR4, TLR5, TM2D1, TM4SF1, TMEM11, TMEM222, TMEM256, TMEM33, TMEM70, TMF1, TMOD1, TNF, TNFRSF13C, TNFRSF14, TNFRSF19, TNFRSF21, TNIP2, TNK1, TNPO1, TNRC6B, TOMM20, TOMM22, TOMM7, TOPORS, TP53RK, TPM2, TPP1, TPRKB, TRADD, TREX1, TRH, TRHR, TRIAP1, TRIM24, TRIM28, TRIOBP, TRIT1, TRMT1, TRPM2, TRPM7, TRPT1, TRRAP, TSEN34, TSHB, TSHR, TSPAN3, TSPAN4, TSPAN6, TSSK4, TTC1, TTC19, TWSG1, TXNDC9, TXNL1, TYK2, UBA3, UBAC1, UBE2D1, UBE2D2, UBE2D4, UBE2E1, UBE2G1, UBE2K, UBE2L3, UBE2V2, UBQLN2, UBTF, UCHL3, UGDH, UIMC1, UMPS, UNC119, UNG, UPF2, USF2, USH1C, USP37, USP47, USP54, USP9X, UTP14A, UTP25, UXT, VAMP3, VANGL1, VASP, VBP1, VEGFA, VEGFB, VEGFC, VEGFD, VIL1, VIP, VIPR1, VPS11, VPS26B, VPS33B, VPS37B, VPS4A, VRK1, WASF1, WASF2, WASHC3, WBP1, WDR12, WDR13, WDR3, WDR44, WDR47, WDR7, WDR89, WFDC2, WIPF2, WWC1, XIAP, XPA, XRCC4, XRCC5, YAP1, YBX3, YRDC, YWHAQ, YY1, ZAP70, ZBTB24, ZBTB44, ZCCHC17, ZFPM2, ZNF106, ZNF148, ZNF232, ZNF276, ZNF329, ZNF384, ZNF408, ZNF593, ZNF76, ZNF821, ZNFX1, ZNHIT3, ZNRD2, ZPR1, ZSCAN21, ZSCAN4, ZW10
